Paper: PMC9523969
Source: Rummagene, which extracts columns of genes from supplementary tables. Genes are given as human symbols even where the study used another organism, and not in the table's order.

Column: 12967_2022_3654_MOESM3_ESM.csv--Propagation_walkscores_of_127_proxy_protein-coding_genes_in_the_TCGA-BRCA_cohort
Caption: list of 127 unique protein-coding genes with walkscores ≥ 0.01 was compiled (Additional file **3**)  Additional file 3: Propagation walkscores of 127 proxy protein-coding genes in the TCGA-BRCA cohort
Genes (123): ABLIM2 ADTRP AMIGO2 ANGEL1 ANKRD36C B3GAT1 CABYR CCNP CD96 CDCA7L CHTF8 CLCA2 CLDN9 CLEC2D CLEC9A COA5 COG7 COLEC12 COQ10B COX4I1 CRLF3 CSF3R CSK CSNK2A2 CYGB CYP4F8 DEFB124 DEFB128 DPEP1 EFCAB10 EFCAB13 EIF6 ERFE FBN3 FBXO24 FDCSP FSIP1 GABRP GPR85 GSTO2 HBG1 HDAC10 HNF4A HNRNPH2 IFITM3 IGSF10 IQCE JAGN1 JSRP1 KCNN3 KDELR1 LRRC36 MAGEA6 MAGI2 MAPRE3 MPV17L MSH5 MT-ATP6 MT-ATP8 MT-CYB MT-ND1 MT-ND2 MUC15 MUCL1 NDUFB4 NEFL NLRP1 NME9 NPIPB4 P2RY6 PADI4 PASK PIGR PLEKHA6 PLEKHH1 PLK5 PNISR POLR2L POMP PPEF2 PROM2 PRR30 PRRT2 PRSS23 PUM2 RAB18 RAB1B RAB6B REP15 RFX4 RMDN2 RNASEK RSF1 SCRN1 SEMA3D SEPHS2 SERPINA3 SLC17A9 SLC39A3 SLC4A9 SLFN13 SPINK6 SPTSSB ST8SIA3 SUSD3 TDRD9 TGOLN2 TIA1 TIGIT TMEM270 TRIM22 TRIM72 TRMT112 TWIST2 UBA52 UTS2 VAPA WDR83OS ZC3H12D ZDHHC11 ZMYND15 ZNF101 ZNF728

Column: 12967_2022_3654_MOESM3_ESM.csv--Unnamed_1
Genes (118): ABLIM2 ADTRP AMIGO2 ANGEL1 ANKRD36C B3GAT1 CABYR CCNP CD96 CDCA7L CHTF8 CLCA2 CLDN9 CLEC2D CLEC9A COA5 COG7 COLEC12 COQ10B COX4I1 CRLF3 CSF3R CSK CSNK2A2 CYGB CYP4F8 DEFB124 DEFB128 DPEP1 EFCAB10 EFCAB13 EIF6 ERFE FBN3 FBXO24 FDCSP FSIP1 GABRP GPR85 GSTO2 HBG1 HDAC10 HNF4A HNRNPH2 IFITM3 IGSF10 IQCE JAGN1 JSRP1 KCNN3 KDELR1 LRRC36 MAGEA6 MAGI2 MAPRE3 MPV17L MSH5 MUC15 MUCL1 NDUFB4 NEFL NLRP1 NME9 NPIPB4 P2RY6 PADI4 PASK PIGR PLEKHA6 PLEKHH1 PLK5 PNISR POLR2L POMP PPEF2 PROM2 PRR30 PRRT2 PRSS23 PUM2 RAB18 RAB1B RAB6B REP15 RFX4 RMDN2 RNASEK RSF1 SCRN1 SEMA3D SEPHS2 SERPINA3 SLC17A9 SLC39A3 SLC4A9 SLFN13 SPINK6 SPTSSB ST8SIA3 SUSD3 TDRD9 TGOLN2 TIA1 TIGIT TMEM270 TRIM22 TRIM72 TRMT112 TWIST2 UBA52 UTS2 VAPA WDR83OS ZC3H12D ZDHHC11 ZMYND15 ZNF101 ZNF728

Column: 12967_2022_3654_MOESM5_ESM.csv--Unnamed_0
Caption: immune checkpoints in the TCGA-BRCA cohort using Spearman correlation analysis (Fig. 3A, Additional file **5**)  Additional file 5: Spearman correlation coefficients of ir-lncRNAs with immune checkpoint expression in TCGA-BRCA
Genes (30): ADORA2A BTLA CD27 CD274 CD276 CD28 CD40 CD40LG CD47 CD48 CD70 CD80 CD86 CEACAM1 CTLA4 HAVCR2 ICOS ICOSLG IDO1 LAG3 LGALS9 PDCD1 PVR SIRPA TNFRSF14 TNFRSF4 TNFRSF9 TNFSF4 TNFSF9 VTCN1
